Paper: PMC1500996
Gene lists read by software from the paper's tables and supplementary files (Rummagene). Names were converted to human gene symbols, whatever the organism studied; row order is not kept.

Column: 1745-6150-1-9.nxml--Symbol; 1745-6150-1-9.nxml--Unnamed_0
Caption: was derived from the sums of the tag counts in all 60 libraries (Table **2**)  Mean expression profiles of the proteasomal genes used for the calculation of the expected frequencies of tagsgenesPSMA1PSMA2PSMA3PSMA4PSMA5PSMA6PSMA7PSMB1PSMB2PSMB3PSMB4PSMB5PSMB6PSMB7
Genes (14): PSMA1, PSMA2, PSMA3, PSMA4, PSMA5, PSMA6, PSMA7, PSMB1, PSMB2, PSMB3, PSMB4, PSMB5, PSMB6, PSMB7
